Paper: PMC5670244 (part 1 of 24)
Source: Rummagene, which extracts columns of genes from supplementary tables. Genes are given as human symbols even where the study used another organism, and not in the table's order.

Column: 41598_2017_15221_MOESM5_ESM.xlsx-Sheet1-Gene_Symbol
Caption: present in the network as hub genes whose connection degree ranges from 1 to 23**4**  Supplementary Table 4
Genes (1820): DEPDC7 ZMYND11 MTA1 PTTG1 CBX2 BCL6 ZBP1 TLX2 HOXA10 ID2 HOXD4 ZNF747 DVL3 HES5 HOXB8 DUSP12 ZNF99 PCBP2 ETV5 FOS ZNF699 CBFB NR2E1 FOXL2 ZNF770 PURA HOXD9 ZNF823 KLF9 FOXG1 DNMT3L ZNF597 FOXM1 ARID4B ARID2 ZBTB6 PRDM16 MIER3 DBX2 ZNF587 HOXD3 GABPA ETV3 CSDE1 ELK1 ZNF460 ZNF534 BHLHE23 COP1 HOXD12 BNC2 TPRX1 SP2 ZNF425 ZC3H7A PRR12 SOX1 PLXNC1 ZNF335 BACH1 BCLAF1 FGD1 GSX1 ZNF691 ZNF436 IRF2 SOX21 MAF1 SMARCA5 SP8 NFYB PKHD1L1 PKNOX1 SP6 ZNF507 ZNF586 IKBKB TBX22 MLLT3 EP400 FOXO4 VSX1 KLF2 ZNF792 NFAT5 TCF21 SORBS2 CEBPD FOXP1 ETS2 ELF5 PKNOX2 DZIP1 ZNF268 PIAS1 CNBP ZSCAN20 MYSM1 DMRTB1 MCM4 CREB1 BHLHA15 TBXT SF3A3 PATZ1 CPSF4 PRDM11 AEBP1 AHDC1 SOHLH1 ZNF813 ELK3 SKOR1 IRX6 PSPC1 TOPORS APEX1 ZNF253 SIX5 OSR1 SUZ12 TUT4 OVOL1 GRHL1 NFIX GBX2 H1-10 IFI16 HOXA5 SSB RBM6 PRDM10 ZNF837 LDB1 DMAP1 PHTF1 KLF6 MXD1 ZNF45 TSHZ2 KLF16 ASCL1 PLXNA3 SREBF1 SALL4 RNASE2 ZNF551 ZNF704 MBD5 CUX1 BIN1 ZNF830 ZNF549 EBF2 PKHD1 CDX2 PPP2R3B RBM22 HMGN1 FOXF2 MKRN3 KLF1 PAWR ZNF598 SPEN SCRT2 TEAD1 CREB3L3 HIVEP1 ZNF414 ZNF778 KDM5C SMARCAL1 RBM27 GATA4 HMBOX1 ZRSR2 HDAC7 MBD4 NOBOX ZNF207 RNF138 ZNF282 HIVEP3 PAX6 CDCA7L MITF MESP1 FOXN3 TEAD3 PAX1 PPP1R10 NR2C2 EGR2 E2F4 PLXND1 EIF3K ZNF784 BARX1 PPARD CHD6 CREBZF H1-5 RBL1 ZNF432 RHOXF1 HEY2 ATF1 SOX11 ZFP41 ELK4 ZNF620 SNAI2 ZNF317 HDGF RAPGEF4 SETBP1 ARID1B ZNF341 PLXNA1 DMRT1 HTATIP2 ZNF124 ZNF516 ZNF8 GON4L CEBPB NR4A1 TAF1 TFDP2 ATXN7 H1-4 TEAD4 ILF3 NEUROG1 SMAD4 BCL11A TEAD2 CERS3 ZBTB26 OTX2 DRGX RNF125 LARP1 YEATS2 DNMT1 BMAL2 DMBX1 ZNF100 ZNF157 FOXC1 ZNF468 ZNF326 MACF1 ZNF121 SIX3 ZNF787 TGIF2 NFE2L2 ZNF320 BMAL1 TBPL1 L3MBTL3 HEYL LMX1B SP4 ZNF195 HOXD11 KHSRP RBBP7 RNF113A PHF20 DUS3L RBPJ ZBTB34 RGS9 ZFAT CXXC1 RPA4 SSH2 RNF14 FOXP3 UTF1 MYF6 ZNF555 POU3F2 TFAP2A NONO ZNF431 EGR4 EMX1 BNC1 NELFB PCSK6 ZNF202 ZC3H6 ZNF44 ZNF205 NUPR1 ZNF398 SUGP1 GRM6 TSG101 NAB1 POU5F2 NPM1 DMTF1 FIZ1 ZNF746 KLF10 FOXA3 SIX6 ZNF473 ZNF324B ZBTB4 HDAC11 HOPX ZNF266 THAP11 DDB2 NF1 ZNF585B PAX7 SCAPER MED15 KLF7 DVL1 JAZF1 TRIT1 BRD9 CBX8 SIN3A ZNF709 TET2 MYC GTF2B ZNF566 NFIC ZNF805 HLTF ZFYVE26 ZNF679 ZBED5 AIP LCOR PER2 CSRNP1 ZBTB37 RELA MBNL3 ZMAT3 ZNF540 ZNF688 MIER2 NFKB1 CHD8 SPI1 ZNF90 PRB3 NKX2-6 FOXB2 PCGF6 USP39 ZC3H13 LIN28A HOXC13 ZNF639 ZNF687 PSMD12 REST MLLT10 ZNF668 ZNF419 ZNF607 ZFP90 SOX10 MYOG SMARCA4 SLA2 DLX6 MYNN PRDM13 EP300 PRRX2 OLIG3 ZNF790 ZKSCAN5 PHOX2B ZSCAN16 NKX6-2 TOX4 IRF1 SMAD2 ZNF395 ZNF576 MXD3 FOSL1 HSF1 ZNF461 POLE4 MAFB H1-8 ZNF503 ZNF718 SNAI3 GLI3 MSX2 ZNF536 ZNF568 TSC22D3 ATF4 HAX1 MBD1 ZNF593 CUL3 TLX3 IKZF3 KAT6B CTNNB1 SOX8 SMAD7 ZNF232 HMX3 BRPF1 FOXQ1 ZNF518B ZNF430 ZNF479 ZNF264 FAM170A GBX1 HMX1 CRTC1 HOXD8 DBX1 EVX1 MXI1 SOX13 NUP42 ZNF629 RUNX1 ZNF660 VAX2 NEUROG2 LMO4 ATM NFKBIB KLF14 PAX3 NR0B2 SATB2 GATA5 ZNF567 PAX2 ZNF41 CHD2 RBPJL HDAC4 ZIC5 RFX4 ZNF426 CHD9 TAF12 LHX1 ZNF579 ILF2 AKAP8L XRCC6 ZSCAN5A ZNF839 ZBTB46 ZNF32 PAX5 CTCFL ESR2 FOXL1 POU2AF1 ZNF92 ZNF235 ZNF28 TCF15 KCMF1 GATAD2A HNF4A CREBBP ZFP64 ZNF184 PAX8 POU2F2 ZNF256 VHL EZH1 HMGB2 ZFP2 MRPL28 ZNF570 KLF13 CIZ1 CPSF4L EDF1 USF2 ZNF101 FAM171B ZBTB14 PRDM14 LARP4 ZNF136 MYT1L UBTF PARP1 PURG LHX4 FOXN2 TFDP1 FEZF1 GSC ZBTB24 ZNF487 AIRE FOXD2 POU2F1 NKX2-3 PLXNB2 TWIST2 MTF2 ANAPC2 COPS5 POLE3 DACH1 ZNF211 GTF2F2 HOXB7 ATF7 MAEL ZNF84 GLIS1 CIC SPIB KLF11 PBRM1 ADAR ZNF592 ZIC1 DPF2 ARHGAP35 NFE2L3 FOXI1 PARP12 ETS1 PHF5A GPATCH8 RBM26 SMARCD3 NR1I3 RBM5 CENPT HLA-DQB1 ING4 PURB ETV1 YBX1 U2AF1L4 THRB ZNF655 ZNF835 GTF3A ELF1 FOXK2 SCML4 STAT6 TTF1 GATA6 BCL6B HES3 TUB KDM5D ZNF672 ZNF569 HOXC9 ZNF71 ZSCAN4 THAP2 RPA2 EHMT2 MZF1 THAP5 RGS6 SRSF1 ZFPM2 CTBP1 RGS11 OVOL2 EAPP ZNF714 ZNF763 FOXC2 ZNF133 TNFAIP3 ZNF662 IKZF1 ZNF354B AATF PDCD11 SOX5 ZFP14 ZFR2 ONECUT2 ZNF292 SSH3 AFF2 TFAM NKX2-1 ARID3B ZNF287 NFRKB RFX6 ZNF25 ZNF700 MLX ZNF274 MYF5 ZNF619 NEUROG3 NKX2-5 RB1 ZNF521 PA2G4 KDM5A COPS2 ADAMTS19 FARSA HIC1 NFKBID ZSCAN29 EZH2 ZNF76 RBL2 RBM10 ZNF280D PHTF2 KDM4B ZNF75D ZEB2 ATF5 ADAMTS17 ZNF132 EN2 KIN ZNF846 ZNF488 TRIM32 TSC22D1 KDM5B SP140 IRF3 SNW1 ZNF680 ZNF142 E2F1 ZNF343 PPARGC1A PPARG BMP2 NR1I2 VEZF1 LCORL ZNF546 ZNF675 TBX20 ZBED4 SHPRH ZNF215 NEUROD6 PDX1 FOSL2 ZFP42 MYOD1 AKNA L3MBTL4 NFYA TFAP2B AR CEBPZ FIGLA PTF1A NKX2-4 AHR LMO2 ZNF219 ZNF385B CHD7 HOXC12 JDP2 AFF1 MTF1 HOXB1 MYOCD TRPS1 ZNF175 NFATC1 SMARCA1 DPRX NR2E3 COPS3 ADNP2 RBAK MEIS2 MIER1 ZNF800 ZNF384 DNAJC2 SEBOX RFX2 RNF113B TCFL5 PITX1 ZNF263 ZNF165 TCF7L2 EXOC2 TBX3 CUX2 ZNF284 ZNF667 SHOX MKRN1 ZNF821 NKX6-1 ARGFX CHAMP1 ZNF12 ZNF648 ZNF362 CHRAC1 TCF25 ATOH8 TBX1 ZNF766 IRF4 TP63 ZBTB7B ZKSCAN4 POU6F1 CREB3L1 POU4F1 SETDB1 BHLHE40 MSC EPAS1 PCBP1 TBX2 ZNF383 DNAJC1 ZNF391 ZNF841 HOXA7 ZBTB11 RARB IRF7 CBX6 IKZF2 ZNF541 ZNF285 NELFCD TFB1M LHX9 MLLT11 ZNF281 DEPDC1B CREB5 ZBTB7C TERF1 ZNF512 BARD1 TTF2 OTOP3 MST1R ZNF189 LRRFIP1 ZNF345 PHB1 ZNF641 ZNF764 TRIM28 ZNF155 VDR BSX KAT5 ZBTB47 ZNF573 CRABP2 STAT5A HSF2 IRX1 NKX3-1 ZNF397 LARP6 SOX2 HOXB2 DNAJC21 ZDHHC19 ALX3 KLF15 FEV RXRB FOXD3 ZC3H10 SOX18 ZBTB12 TRRAP ZNF786 ZNF445 ELF3 ZNF394 ZNF543 PLAGL1 BTG2 KLF4 ZNF749 THAP1 PGR TBL1X HNRNPD ZNF628 MNX1 SMARCC2 ZHX3 APBB1 GPR155 KRTAP5-9 ISL2 PRDM15 ZBTB1 ZNF782 MIS18BP1 ZSCAN5B ZNF689 ENO1 ING1 NKX3-2 MBNL1 PPARA GATA2 ASCL2 SOX14 ERF SPZ1 VAX1 TCF7 ZNF276 RFX7 KAT7 ZBTB9 LYAR MECOM HLX PIAS3 ZNF510 SMARCB1 ZC3H18 MLLT1 ZNF583 ZNF441 FOXE1 HES6 ZSCAN10 GABPB2 RFX1 SSH1 ZNF428 PIAS4 POU4F2 ZFP82 PIAS2 IRF9 ZNF816 KLF5 MLLT6 UBP1 ZIC4 SNAPC4 NCOR2 OTX1 ZNF334 IRF5 ZNF814 SMARCD1 XPA OSR2 RXRG CDX4 NOTCH3 LGR4 ZNF146 IRX5 FBN1 H1-2 MEF2C ZC3H11A CREB3L2 CUL2 JRKL ATF2 CD36 ETV3L ZNF829 ADNP ZNF500 ZFHX3 KNTC1 ZFPM1 ZXDC BATF3 ID1 BOLA3 DMRTA2 ONECUT1 ZSCAN23 HSF4 ZNF354A HP1BP3 ZNF674 ZNF529 TFCP2L1 RNF166 ASXL1 MKX SF3A2 TFE3 ZNF417 ZNF48 NR3C1 HDAC5 ARID5B ZNF552 FOXR1 ZNF200 ZNF528 POU6F2 KAT2B THAP6 SOX12 ANKZF1 WT1 TGIF1 SLC2A4RG ZNF777 CPXCR1 HLF GLI1 TAF5 MECP2 TBX5 LMO3 GABPB1 ZNF565 MTA2 ZBTB3 ZNF385D PREB SLC22A4 PLXNB1 POGZ ZNF37A ZNF613 CHD1 NRIP1 SLC30A9 DMC1 ZNF275 ZNF318 INF2 ZNF548 GATAD2B CBX7 ARID4A BBX ZBTB41 ZNF333 ZFR ARNT ZZZ3 ZNF860 ZNF226 TBX18 HDAC10 ZFY MSX1 ZBTB38 ZNF581 NKX6-3 PML MEF2A SP140L SATB1 ZSCAN22 ZNF703 NR2F1 ZNF585A GLIS3 ZNF440 TCF4 ZFP3 LBX2 EHF UNCX ISL1 BATF2 NPAS1 BARHL2 POU3F1 SOX3 WWP1 AFF3 RAX2 NFX1 HES7 PLAG1 TLX1 ZSCAN1 SP100 ZBTB20 MATR3 SRY DDIT3 MBNL2 ZNF557 APC ZNF382 RC3H1 PLAGL2 POGK ALX4 ZNF750 RCOR2 ZNF322 GMEB2 ZFHX4 ZNF644 ZNF302 ATMIN LHX6 NFIL3 ZUP1 ZBTB22 SNAI1 ZNF236 ZNF621 CEBPA ZNF273 THRA ZNF410 ZC3H14 CTCF NFATC3 HAND2 ZNF181 ZFP36L1 WNT8B ZNF845 GLIS2 TP73 ZNF575 ZMAT4 CBLL1 ZBTB49 CEBPG PRDM8 DRAP1 SHOX2 DUXA SIRT2 ZNF558 MYCN FARSB ZNF707 DSP ZNF385A ZNF649 ZNF444 MIXL1 KDM4C MAFF ERCC3 NR3C2 ZNF319 GMEB1 NKX2-2 ZNF217 TFCP2 ZNF43 ASH2L DEK ZFP62 ZNF34 ZNF267 NFIA GSX2 BACH2 KHDRBS1 ZNF774 ATF6 ZNF469 ZNF143 PAX4 ARID3A ZNF831 TFAP2C POU1F1 TOB1 PCBP4 RORA NCOA7 XPC MED23 ERCC2 HOXD10 RC3H2 DR1 HOXC5 ASH1L NFE2 DOT1L HIRA LRRFIP2 HELT ZNF646 ZBTB40 ZNF416 ZNF506 RCOR1 MRRF HDAC9 KRTAP5-1 SP5 SLC39A10 FOXA1 FUBP1 NEUROD2 ZNF138 ZSCAN18 JUNB FOXB1 NFKBIL1 ZNFX1 ZKSCAN3 NANOGP8 MBD6 CUL1 MYT1 ZNF347 POLR1H ZNF571 SNIP1 HOXA6 ZNF653 ZNF561 ZNF254 RAG1 LENG9 ZNF83 TET3 NR1H4 SCRT1 CASZ1 DPF1 HNF4G SUPT3H PHOX2A ETV2 RORB ZNF280C NR1H2 TBR1 KIAA1549 SOX7 HINFP NRF1 RB1CC1 MAFG GCFC2 BPNT1 HOXB3 ZBTB17 TBX21 ZNF354C SOX17 E2F5 NFKBIZ ARID1A MLXIP HMGXB3 RFXAP BRD7 ECD MEIS1 PHB2 ZBTB7A FOXN1 ZNF33A PRDM1 SRCAP ZBTB32 HR ASCL3 ZBTB33 IKZF5 ZBTB48 ZNF429 HES4 E2F2 ZFX TUT7 BATF PER1 RFX5 STAT3 PDS5B MKRN2 SIM1 ZNF638 CREB3 KLF12 KAT8 NFATC4 MYBL1 PLEK STAT4 IRF8 ZNF277 TWIST1 ZNF454 STAT2 TERF2 MDM4 E2F7 HOXC10 ZNF780A ZBTB39 FEZF2 HIF3A REPIN1 LHX5 SIRT1 ZC3H7B ESR1 CASP8AP2 ZFHX2 SMARCA2 BTAF1 TRERF1 PRDM12 HOXA2 ZNF18 PRDM4 TIPARP DNAAF9 TOX2 TUT1 HOXA13 ETV4 CUL5 TSC22D2 ZBED2 STAT5B ZNF791 ZNF449 CNOT4 MYBBP1A SEC14L2 ZNF844 DLX4 PLXNA4 PLEKHA4 NR1H3 ZBTB5 HOXB9 NKX2-8 CBFA2T3 E4F1 MTA3 ZNF365 MED1 BPTF DMRT3 NR5A2 ZC3H3 SMAD9 KDM2A ZBED3 NCOA2 PRRX1 ABL1 HOXB6 ZNF696 DMRTA1 ZNF485 ZNF93 TCF7L1 CNOT8 HOXA3 TFAP2E ZNF768 ZNF804A CDC5L TP53 SMAD6 ZC3H4 ESRRB ZNF233 ZNF562 ZNF234 NHLH2 ZNF224 ZNF117 ZNF684 WIZ ING2 SF1 ZNF676 ZNF24 FLI1 HELZ ZNF721 ELL ZNF530 PPP1R13L PROP1 IRX3 ATF3 HOXD13 BHLHE22 PRB4 ZNF17 HEY1 TAF4 LIN28B ASCL4 MEN1 ZNF624 PSMD11 ZNF589 TADA2B CBLL2 MCM6 OTP NFE2L1 TFB2M THAP3 UBR4 MBD3 JARID2 XRCC5 ZNF251 ZNF329 ZNF324 TEF THAP7 BOLA1 ZSCAN30 GTF2I NFYC YEATS4 TADA2A TLE5 AKAP8 LEF1 DBP NR4A3 ZSCAN21 ZNF134 ZNF407 ESRRG ZNF280A PTMA ZNF22 HOXB13 SMARCE1 MAFA TSHZ3 SND1 RUNX3 GLI2 ZNF14 NR1D1 ZNF654 TBX4 FOXJ2 ZNF771 YBX2 HOXD1 ZNF484 TCF23 RREB1 HEXIM1 ZBTB44 ZNF622 ZNF225 TOE1 HOXC11 ZNF3 PBX4 TIGD4 NHLH1 HMG20B SEMA4A SKI RAX PAX9 POU2F3 IKZF4 TERF2IP ZNF518A ZNF493 PBX3 MESP2 UNKL HAND1 SMARCC1 BCL11B REL DVL2 JUN TCF12 WWTR1 BTF3 ZNF346 ZNF594 ZNF81 NCOA3 SMAD5 ZNF514 ZC3HAV1 GATA3 CUL4B ZNF462 COPS4 CDX1 ZNF827 PITX3 NR0B1 ZNF148 ID3 URI1 ZNF615 CITED2 RIOK2 ID4 VSX2 DEPDC1 FOXD1 DNMT3B RAPGEF5 SOX15 YY1 ZBTB25 RFXANK FHL2 ZNF239 XBP1 ZNF808 ZNF564 ZNF182 ATOH1 NSD1 ZNF75A TRIM23 ZNF681 VPS72 HOXC8 RELB IRX4 SIM2 SSRP1 TSHZ1 EIF2AK2 CNOT7 SMURF2 HDAC2 ZNF605 CLOCK MEOX2 ZNF408 RFX8 NFKB2 ZNF260 MINK1 STAT1 ZNF775 EGR3 RERE MET ZC3H8 ZNF404 RNF114 ZNF706 SALL1 HESX1 SMAD3 ZNF574 CARHSP1 EVX2 NR2F6 NCOA1 DEPDC5 SIX1 ZNF154 OLIG1 ZFP1 TFAP2D ZNF517 LMX1A SP3 ZEB1 ZMAT5 SOX4 FOXA2 ZNF785 ZNF33B HES1 ZNF623 ZNF16 HMGB3 DLX1 ZIK1 TFEB E2F3 UBE2K ZNF2 DMRTC2 NUFIP1 HDAC3 NKX1-2 ARNT2 TOX ALX1 SIX4 ZBTB45 ZBTB35 NRK PMS1 EBF4 ZNF79 NR1D2 DZIP1L UHRF1 ZC3H15 FOXP4 DHX57 ZNF227 MBD2 ZNF609 TOX3 ZNF214 NAB2 ZNF519 TBP CRX CSDC2 GRHL3 PRDM2 GCM1 POU3F3 ZNF446 TRIM3 ELF2 INSM1 ZNF708 ZNF480 MAF RCOR3 ZNF502 HOXA11 TIAL1 MLXIPL EOMES ZSCAN12 ZNF385C ZNF57 ARX AFF4 CHD4 ZNF208 NFKBIA PRDM6 RXRA TIGD5 EBF3 CERS6 ZNF701 SPDEF DLX2 MEF2D TCEAL8 ZNF614 SKIL ZNF7 PBX1 TRMT1 ZNF474 KAT6A HDAC1 TBX10 H1-3 THAP4 GTF2E2 MSGN1 ST18 ZNF582 THAP8 USF1 CSRNP3 ZNF550 AEBP2 SP7 TRAFD1 GSC2 YOD1 ZNF331 ZNF77 ZNF711 ZNF114 TCEAL1 NR2F2 MXD4 HMX2 ZFP36L2 NFIB ZNF358 PRMT3 TAL2 HIVEP2 NR5A1 SIX2 HMGXB4 KLF8 DNMT3A ZNF160 ZNF107 ZNF74 MGA KCNIP3 ZMAT2 ZBTB2 TAX1BP1 PROX1 SRF HNF1B ZNF804B FOXS1 ATOH7 HIC2 ZMAT1 ZNF761 PLEK2 NCOR1 IRF6 GFI1B ESX1 SETDB2 ZNF580 TRIM24 NKRF SOX6 ZNF140 DHX34 U2AF1 HMGA1 SMARCAD1 IQCN ZDHHC11 ATRX E2F8 TSC22D4 ZNF716 TP53BP1 HIF1A SP110 GRHL2 TBX6 BARHL1 NEUROD4 HHEX DPF3 ZNF665 MEOX1 SOX30 KLF3 ZNF486 ZNF560 ZNF451 JUND ZNF776 BAZ2B FOXJ1 POU3F4 ZIC3 HIPK2 ZNF556 MNT ZIC2 PHF10 TFEC ZNF350 FOXR2 LIMD1 PCGF2 MAZ NCOA5 ARID5A ZNF836 ZNF248 ZNF91 ZNF880 KLF17 MEIS3 ZNF304 ZNF652 EEA1 ZNF257 PITX2 ZNF19 DACH2 DLX5 LHX3 ZNF710 CCDC71 ZNF35 PRDM7 CSRNP2 ZNF843 ZNF611 HMGB4 PRR3 FOXK1 CENPB MAX PLXNB3 FOXI2 PRDM9 ZNF738 EMX2 ZNF26 ZNF740 TONSL RUNX1T1 ZNF600 HES2 KRABD5 RLF FBXO41 ZFP36 GZF1 NR2C1 BCL3 ZNF879 ELF4 NPAS3 SFPQ ZIM3 LHX2 ZNF250 HNF1A ZNF697 ZNF423 TFDP3 RAPGEF3 INSM2 ZNF616 HCFC1 ZNF420 NOC3L EWSR1 SP1 PHF21A NPAS4 HMGN3 FOXF1 IRX2 ZNF70 RGS7 ZNF772 ZNF230 FOXH1 GATAD1 ZNF174 CREBL2 UNK TBX15 NR4A2 GTF2F1 ZNF678 ZNF669 BAZ2A ISX BARX2 HBP1 DLX3 NCOA4 GCM2 GFI1 BDP1 HMG20A ZXDB SREBF2 ZHX2 FOXP2 LHX8 FERD3L NCOA6 ZNF780B ANKRD1 DEAF1 CAMTA2 FOXJ3 FUS TRIB3 CUL4A FOXN4 ZKSCAN1

Column: 41598_2017_15221_MOESM3_ESM.xlsx-Sheet1-MR
Caption: targets regulated by the MRs presented in Fig. 1 is provided in Supplementary Table **2**  Supplementary Table 2
Genes (11): STAT2 SKOR1 GLI1 TNFAIP3 ZNF697 PML POU3F3 POU4F2 TRAFD1 SOX3 CUL1

Column: 41598_2017_15221_MOESM6_ESM.xlsx-GlattOut-Unnamed_29
Caption: The constructed network contained 21**5**  Supplementary Table 5
Genes (2427): RER1 RCE1 CMTM6 RNF145 KCTD2 ADGRG1 RPL36AL ATXN1 SIGIRR MATK DGCR6L PSME2 MAST3 PRR12 PFDN1 PDE4C MCTP1 SMARCA4 NRBF2 LSG1 CSTPP1 VDR PEAK3 PTP4A2 PPP4C DHRS7 GTF2H3 COP1 PPP4R3B IL17RA FLOT2 IFNGR1 RGS19 GCFC2 KDM4C PLPP1 KLF12 LYST RTP4 NEK7 ELP1 MYH11 CSF2RA CSDE1 PPM1L NOTCH1 DNMT1 LANCL2 PPM1G PLXNC1 TSPAN13 TTC21B DPH5 VAMP5 PDK2 TTYH3 RELB REPS2 CDK6 PLEKHO2 MECR VASP AP2M1 STARD3 H2AC18 SFMBT2 ZNF518A SCMH1 ZNF761 NDUFAF3 SUMO1 SRA1 LYSMD4 SUMO2 RBMX CHID1 SRSF3 VAC14 HSDL2 RPS2 PRKACA BNIP3L KDM7A SLC35C1 DZANK1 GLB1 PREX1 NMD3 FBXL20 NAT1 IKZF3 TUBGCP4 LMBRD2 BCL6 GSN CLYBL ARPC1A SMAD7 BCAP31 CD7 EPRS1 SH3BP5L FXR2 LY86 CEP83 WASF2 RCN3 WDR89 C6orf47 KIF3A PRRC1 DENND11 TNFAIP2 STARD3NL RNF126 RAB8B CYP4F12 WDR75 NSMCE1 GNG7 PHF14 NDUFS5 TFEC TUBG2 HCAR2 CPD DDX19B LTBP2 C1RL PCNP ARID3A OS9 LRRC4 TBL1XR1 S100A6 SECTM1 RCOR1 UTP25 LIMK2 OBSCN LRPAP1 KXD1 CFLAR CBX5 PHF6 FLYWCH1 RPS19 CORO1B UNC13D MTMR4 POLD2 TBC1D23 DUSP3 VPS26C PAOX INPPL1 GP6 DHDDS HACL2 SLC12A9 UBXN2B CNPY2 SAMD9L GP9 TMEM147 USP9X S1PR3 RPS15 RAB4B PTPRE MTCP1 DDX20 DHPS NUP42 BBS2 RAP2A LBH FTL BORA SMG7 SIK2 FKBP1A TAF1D MTR KANSL3 ATP1A1 KCMF1 TBC1D10C CFP TRAPPC10 ARRB2 PPP1R15A BRIX1 PGAP6 SPRYD3 SRPRA RAI1 IFI30 RPS6KA2 SCAP G3BP1 LY9 FMR1 SPOPL JPT1 ZBTB44 DNM2 SEL1L STAM2 SLC3A2 OGFR COPZ1 LACTB USP7 WBP2 CANT1 HMGA1 BMS1 PPP2R2B P2RY10 VPS28 COQ10A UBA6 SLU7 TAF1A CD46 MYH7B SHOC2 RASSF2 EDEM2 TPD52L2 IGF2R CDKL5 MYO1F LAT UBE2G2 RAB11FIP3 ASAH1 RPS20 POLR2E RP2 MIA2 TMED9 GNGT2 TNIK CEBPZ TERF2IP RHOG SERPINB2 HPCAL4 ZFAND3 ADGRA3 STAG1 METTL6 ETFA PAIP2B FAR1 GMFG VSIR CRTC2 TET2 SPNS1 VRK3 LRCH3 TMEM205 CUL3 SNAP23 PJA2 CSNK1D ZNF526 APOOL PCGF6 PSIP1 ETS1 SECISBP2L NOP14 EIF1AX ECI1 TTC19 IDH3A SPOCK2 GIT2 FCGRT CEP120 ITPRIP HSPA1A HBP1 IWS1 DCUN1D3 FCRLA TRAK1 STT3A DENND4A MICU1 MMP14 TMEM160 NUP210 CNN2 PPP1R18 CR1 FOXO4 MPHOSPH9 PPP2R1A ATG16L2 RGS18 RPS14 DCUN1D4 ZNF823 EDEM3 QPCT NFYA SYF2 BPNT1 SIRPA RPS4Y1 BPHL NR3C1 NIBAN2 EIF4B ATXN7L3 DAP3 ARSK SAXO6 CSTF2 GPAM TP53INP2 CEP63 DUT DPYD TAPT1 NCLN DUSP12 STRN PTTG1 RIDA DHX15 SLAMF7 PAX5 OSER1 IQSEC1 CREB3L4 DYSF NATD1 COQ4 PLEKHG1 RUFY1 PRKAR1A BMP2K SUB1 EPHA1 KIF20B SMURF1 ITGAM RPL10A NUS1 CNPY4 TRAM1 NCOA3 PTBP3 LRCH4 PRF1 ZNF354C KDM5B VTI1A VKORC1 SLC35A1 DHX29 NBR1 TCEAL3 MAP2K7 PCCB LRCH1 PRDX4 DOK3 ARHGEF11 RPS27 ZFP62 PCNX2 XYLT1 PSAP SGSH SMCHD1 GPD1L PUS10 CARD6 METTL17 PLK4 HARS1 ZNF382 RPRD1A TBC1D3 ITK ATG9A RNF44 ZNF417 TOR3A ARF3 DDX47 WDFY1 ZBTB7B SAMD9 LLGL2 RNF157 HLA-DOB TTC21A TSC22D4 SIGLEC8 TOR1AIP1 UQCRQ FECH RALB MARS2 SAMSN1 SNX13 PBX2 TG TMEM63B MRPS24 METTL18 EVL TTLL12 SLC24A4 ATMIN PLEKHM1 RPSA LMNB1 HPS1 RABEP2 TOP2B ZNF84 ZRANB2 TUFM TPD52 DEDD SPIB XPO1 BRD9 TLR7 EPHA4 UBE2L3 OSBPL11 SAMD8 MTA1 NMT2 GMPPA TRAFD1 RCL1 DPH1 MAP1S TNKS2 SPTY2D1 SCRN3 DNAJC30 MADD MLX NPM1 TBCB PRAM1 XKR8 MIDN ENTPD5 BTBD6 RPL15 PNMA1 NUFIP2 TAF6 CRX SASH3 B4GALT1 RNF146 GSS WDR82 PDGFC SESN2 DET1 UBE2N ZNF555 OSBPL2 SLC31A2 TIPARP CLPTM1 NSF GNA13 EIF3E ENOPH1 RAB11B LRSAM1 LEF1 ST3GAL2 CDK4 ERGIC1 ESYT1 FYCO1 NFAM1 MCMBP SLC25A38 LMAN2 PIP4P2 MRPL4 ZNF544 SLC12A6 WDR5 NCOA2 ITGA5 INPP1 RTN4IP1 SLC25A12 HPCAL1 CTDSP2 IKZF2 ZNF324 CEP20 EIF3D TFE3 ZNF583 PRR14 PPBP IFITM2 POM121C UBA3 RASSF3 COQ3 PCMT1 PEA15 EHD1 MED15 TWF2 IDS CDC34 TMEM45A BRWD3 PFDN6 STK38L HSD17B11 CDCA7L SPCS2 MRPL15 CXCL16 SYNCRIP FGR IPO7 KCTD9 NEURL4 STAG2 ZFYVE16 MRPL3 LPCAT3 SPRED1 MEF2D MAGT1 SELENOH GTF2B PLAA CFAP410 ATAD5 RAB11A KLF6 RGL2 TREML2 CASP9 BCL3 THNSL1 BAZ1A SUPT4H1 P2RY2 SMARCA5 DAZAP2 CDC123 KRCC1 RPL4 EBAG9 TUBGCP3 BRMS1L PCNX3 TEFM HINT1 LRRN2 TMEM216 MED13 ELMOD1 IMPDH1 TNFRSF1B FAM199X CYTH3 FCHO1 TTC3 BCL2A1 PHF5A PAN2 GRB2 JTB PATZ1 B9D2 PPP6R1 TSG101 CHCHD5 RAB35 RHOT1 KIAA0753 PHF10 PDGFD PALS1 BUB3 RPL19 ROCK1 ERP44 LY96 ZNF778 KMO LRBA SLC6A6 USP19 RAB5C PYHIN1 GNB2 RBM3 ZNF81 KLHL8 SCFD2 SH2D1A RUSC2 POLR2K BRCA1 MARK2 DDX55 STAT4 P4HTM DTWD1 DNAJB2 BROX SP140 SNRNP35 NFE2L2 CHD6 ZNF646 ICE2 RPS13 RPL39 YLPM1 CAPN2 EPN1 GFOD2 GNG5 SLC11A1 DOCK11 VIM RALGAPB LFNG KCNH8 PARP11 RINL SNX29 PPP4R3A LYPLA1 KIF13A MAP3K7 DYRK2 TPCN1 TADA3 DVL3 C7orf25 KDM1B CD96 TIMM13 SLC25A24 CDIN1 TUBB CCPG1 TBKBP1 SLA2 VPS29 NAPA CDC42SE1 LCMT2 BLTP3B RALGAPA2 TOX PARP16 RBM27 ZMYM3 PPP1R12A HAX1 TKT FBXO31 NMUR1 NBN SUSD1 CCNJL SDF4 ERCC5 SNRPD1 SHPRH MED13L PSMA2 EIF2S1 E2F3 RO60 SHCBP1 PTPRCAP SLC25A32 MCEMP1 HAT1 RNF19A SLC7A7 BOD1 SSBP4 PCSK7 ATP6V0D1 GPD2 RBM47 MSL1 EPHB1 KIFAP3 STAP1 FRRS1 MOGS PIBF1 LGALS12 TNFRSF13B CDC42EP3 CNIH4 RABGGTA ZNF652 KDSR PFDN4 CLCN3 GOPC TCIRG1 MLEC ZDHHC18 TCL1A RNASEL MZT2A NOL6 SSRP1 IFT74 PPAT KPNB1 NCOA1 CEP85 NUCKS1 RRAS TMED7 SP110 IL21R RPL36 S100A9 IFFO2 FBXO3 SUSD6 RAB11FIP5 CLDN9 NUMB LY6E EDRF1 RAB21 FDX2 MAGED1 TNRC18 PRRC2A COPS9 SLAMF1 G6PD FAM120C CCDC51 HDLBP RXRA CD247 MBD4 LPAR6 KLF2 CAPZA1 NDUFB4 ZNF507 MRPS18C RPL36A YWHAZ EDC4 RNF175 SERPINB1 IRF5 GPBP1L1 POC5 IPO9 UBTF EVI5L TIPE2 STX7 SSH3 FTSJ3 LRWD1 KIF3C GMPR2 GPSM3 HEXB NDFIP2 RUVBL1 KLHL15 MTHFD1 RALY FLVCR1 TMEM69 KDM4B DSTYK PCYOX1L MSN TMEM127 JAK3 WDR13 ELOVL7 CCDC88C CCT4 NCF1 DEF8 DPEP3 ZBTB11 POLR2B TSNAX SRSF8 KDM5C ARL11 LYRM4 RAPGEFL1 UGP2 STIL EXOG VPS37A RPL18 NAT9 NAP1L3 ASAP1 MTG2 SUV39H1 SLC9A1 ZNF267 SESN3 USP34 DNTTIP1 GCN1 DDX3X ZNF580 DDX18 TRIM2 DCTD P2RX4 WSB1 ZNF813 RORA NFS1 PPA1 DOCK5 MED10 ITGB3 INPP5A MOB1A MED21 TUSC2 SLC29A1 U2SURP CLIC1 NAF1 RAP1A CEACAM4 DMAP1 ZNF445 SEC11A CRY2 DCTN5 NOLC1 WDR41 PPIA STAU1 MRNIP TECPR2 MAP3K2 VPS13A CYP20A1 STRADB NDUFV1 SPECC1 EMG1 RPS6KA1 SETDB1 KIZ RRBP1 BLZF1 TIA1 ZNF717 ZNF226 EXT1 SPOP PGGT1B RBM39 LMTK2 VPS25 BIN3 TMED2 TMX4 ST6GAL1 RIT1 NOL11 CREBZF NAA38 IL10RB MRPS22 KIF1C ZBTB37 DCP2 ZNF106 ALOX5 ZC3H11A TFCP2 DOCK10 JUNB SCAF11 NOL7 SPINT2 RNFT1 ITGB7 TUBB4B RAF1 SLC31A1 IRAK3 BRD10 CMPK1 C10orf88 MED12 ULK3 RFC1 H3C7 XPO6 MATCAP1 PREP KIF5C MRPS12 TMEM123 XRCC5 CD302 GABARAPL2 CCDC159 PPP2CA PHKB MTCH1 CYREN KCNQ5 EIF6 PYCARD NUP35 GK ARF1 ARFIP2 PBX4 ATP6V1B2 EMILIN2 PGAP1 TSC22D1 LRIG1 CXCR5 MFSD6 ERICH1 LUZP1 USP45 RUNX2 ADGRE3 TRAF7 RHOH SEC61A1 NSUN6 ZC3H7A TMEM43 TMEM219 TBC1D19 TAX1BP1 PAPLN KARS1 PTPRC WDR91 FNIP1 CHIC2 TCF4 LUC7L DPP8 GSPT1 ZBTB25 LLGL1 PRPS1 MEI1 ZNF146 CARNMT1 GUF1 MAPRE2 RNASE3 COXFA4 CS PIK3CG SLC26A11 LAMP2 KLRD1 HPS6 TUBG1 MED18 RPL32 PCBP2 CA11 ZNF91 AZIN1 GTPBP10 RPN2 NIN EZH1 PRPF39 TFAP4 CD53 HDHD2 NDUFB7 SCYL2 MYH9 SEC22A BSG TMED5 ATP5MK RIC3 PLD3 TOPORS EXOC5 TSEN15 SMPD4 GYG1 COX11 ZNF510 SPG21 RANBP6 PNRC2 TOM1 LAG3 PCYOX1 KATNAL1 POFUT1 HERC4 SSR4 CLEC2D DIP2B TBCK SHLD2 RBM23 PRPF19 ANKMY2 MEF2B SRGN RAB1B TBPL1 ELAPOR2 PAIP2 SMC2 CCDC25 VIPR1 PANK3 MRPS21 SLC25A35 MEFV GCA ZNF737 CD83 POLR1C TANK KBTBD7 STIMATE GPATCH2 PPFIA1 LIN9 PYGL SLC22A4 SSBP3 PPCDC FCRL1 AVEN LONP1 SRRD CORO1C RPUSD1 RPL7 CBL ASB1 NCBP2 RAB5B KLRG1 GBE1 SP1 COX18 GSR SUPT16H SLC2A3 SNRNP48 HAL TM9SF3 TMEM131L SDAD1 FASLG CSF3R XYLT2 FCN1 PPM1A STOML2 RERE SEC11C SON CLIP4 ZNF845 COBLL1 NDEL1 POFUT2 USP32 PTPN9 RAB7A GATAD2B FEM1A PITPNM1 USP4 UBE3A GLUL SEC16A PGAP2 RRM2B KLHL28 OSBPL10 CRLF3 RPL7A TMEM131 ITGB3BP ZNF304 MDM2 STX11 SEC23A NFIC MRPS5 MANBAL NUP205 NDUFA5 RCHY1 ZNF514 CEACAM3 ILF2 PEAR1 UBA52 MPRIP MMS22L LNPK TLR4 TRAPPC2 NAA40 METTL16 MMADHC FZD2 CRKL MYO9B GOSR2 PNKD SCAF1 CTSB PDCD11 GDAP1 TMEM168 MBNL3 MEX3C HGS EIF2AK3 TMEM141 CCNG2 REEP5 SEMA4D RNF6 UAP1 SLC25A6 KLF5 SLAMF6 C5AR1 HSPA1B SEC24A SPRYD4 DGAT2 SEL1L3 SYNGAP1 YIPF3 PTGES3 PIGL CTBS ADGRL1 NFIL3 USP42 BLMH KAT2B LDHB ERCC1 PDE6B HSD17B10 MICALL1 SAP30L RBM34 RPL26 ZFPM1 CDC37L1 PSMD1 S100B CYTH2 DHX57 JDP2 PHF3 STAT6 DFFA SNU13 RHOQ TRAPPC11 RPL13A MAPK1 HYCC2 CUL2 NKG7 ARMC7 KRI1 ZNFX1 ARL8A VPS13D MXD1 PIWIL4 PIK3AP1 TBC1D10B ERLIN1 PGLYRP1 TFDP2 UBE2M ZNF256 CUTA DAGLB EML5 SIGLEC16 DLAT TMEM71 LRRC20 NT5E RPS6KB1 MRTFB IFT57 FMNL1 F11R DDX54 HNRNPA1 USP9Y RPL37A MPP1 HPS3 DYNC1I2 N4BP2L1 TRIM22 PSMD2 KNOP1 ZNF266 RGS2 SCAF4 ZNF92 SPSB3 TUBA1A CTSS KLHL21 CORO7 COPA CDKAL1 COX10 JRK DNAJC27 VIRMA PFDN5 PEDS1 ENTPD1 IFNGR2 SACM1L PER3 NIPSNAP3A MAP2K3 PLCD1 HDDC3 OVGP1 UBLCP1 EPHB4 NINJ1 KCNJ2 ACTMAP SLC36A4 PSMB5 TGOLN2 SPIN3 FRMD8 DNAJC16 NRAS MICAL3 MAD1L1 RPS11 LTN1 SLC39A8 NGLY1 FURIN SCFD1 CCNDBP1 ZSWIM1 CHCHD7 GPBP1 RSF1 PABIR2 EIF2S2 KLHL2 KICS2 SPAG5 PITPNM2 XK LATS2 WDR33 CYRIB EIF3B RNF24 PHETA1 ORC6 GALNT7 FLT3LG DDX50 DPH6 USP1 ZNF207 FAM133B RANGAP1 DCP1B MYO1G CYB5R4 NDUFA8 DNAJA4 WWP2 FFAR2 PLCG2 CHST15 VRK2 CPSF3 HAUS2 PHF1 CPSF7 MARVELD1 SH3GLB2 RNF11 CR2 STX3 TMED10 MAMDC4 OCRL RPL31 SMCR8 FHOD1 ITSN2 MASP2 RPL22 MYO5A ZNF707 RALBP1 SBNO2 H2AX CARMIL2 PSMC6 NUMA1 ZNF700 POLR2G BNIP2 PCMTD1 PTEN RWDD2A ZMPSTE24 POT1 ZNF550 FRAT2 GEMIN4 RANBP9 HEATR1 SOCS4 ARHGAP25 UQCRC1 PDLIM7 PBX1 DCAF1 TPP2 TNFRSF9 FNBP1 VMP1 RAB10 KPNA4 ETHE1 STK25 EHMT2 NHS STAU2 TLE4 MGA DHX34 MRPL48 WDR1 NAGK KDM6A LDHA USP24 MRPS34 NBEAL2 PTBP1 MBD6 RAB39A HELQ GNA12 GPR141 H1-10 MFSD12 RAD18 NDUFB8 NAA15 RC3H2 TREML1 ZNF597 PPIG TNFRSF10C GIMAP1 ILKAP MRPS27 PES1 RRP7A PRDX2 TAGLN2 BCL10 REST SRM NRDC FASTKD3 TLR1 XPO4 NDUFS8 RPN1 MTSS1 EPC1 NUAK2 SEC24D PPIL4 ZNF839 AREL1 FKBP11 DNAJC10 YWHAQ GAB2 FRY RMND1 ULK1 RPL22L1 TMEM167A UBA2 TNPO2 RHBDD3 IRF2BPL ZNF254 ZNF512B POMT1 GDI1 TM9SF2 SNRNP40 PLOD3 HEBP2 TASOR2 GLT1D1 DHTKD1 UBP1 MFSD2A HMGCS1 CEP68 GNAI3 HECTD1 ZMYM2 USP48 FGD3 SPI1 COQ10B RAB3GAP1 CTSZ MLXIPL LBR API5 DNAJA3 RPS8 KIF5B ENPP5 IRF9 GAB1 CLSPN PRR5L PAFAH1B3 NCF4 NEMF MGST1 KHSRP MX2 HSP90AB1 TP53I11 TMEM109 GMIP TSPO KCNA3 DRG1 USP33 UBR7 TMEM179B USP11 YJU2B TMF1 ZGPAT PDCL NCALD PIGP PAPOLA PRAG1 CXorf38 HK3 KDELR1 SLC16A13 NUDT16 BLTP2 GNAQ TCF25 NPRL2 PRDX5 PLRG1 RPL38 RAD23A DBNL TPRG1L NR2C2 GLS VPS33B LILRB1 LRG1 RHOA PF4 NIPSNAP2 SLC30A7 SRF C15orf62 GNL3 ATR EXOSC2 PAFAH2 RIF1 SOS2 TTC24 ZNF592 NADK KMT5B DICER1 RAPGEF6 KIAA0232 LRRC59 HEBP1 C1GALT1C1 SCRIB CUEDC1 LONRF1 NUP58 SPG11 RASGRP4 BEST1 TOP1 MAP4K5 PLXDC2 MGAM MYBPH MSTO1 CNPY3 ZNF45 TNFSF10 SYTL1 ZBTB33 PCNA DDX21 AOC2 KMT2E SYVN1 PDCD6IP RB1CC1 FXN TPT1 RARA PPP1R3B MACROH2A1 GAPVD1 FAN1 ZNF33A CEBPD RPLP0 HSPE1 NDUFA11 SOD2 MRPL9 DENND5A REXO1 CDK5RAP1 RFX1 QTRT1 TMPRSS13 SACS RCC2 TENT5A IRS2 PRKACB SMNDC1 ARID3B HAUS6 ARHGEF2 PTCD3 TBX21 RNF113A PGK1 EXOC3 FBXW5 CAMTA2 SLC35D1 NCF2 ARK2N PRDX1 NOSIP NDUFV2 ZFAND6 SLFN12L NIPAL2 RNF31 NIBAN1 PSAT1 GNAI2 LASP1 YPEL3 EP300 SOAT1 MXD3 NECAP2 PKN2 DCUN1D5 PITPNA MBNL2 EIF3F PHF8 TNNI2 S1PR1 SAMD3 TRIM33 GRPEL2 SLC46A1 PRPF40A SH3BP2 STXBP2 NPHP3 LSM7 CALML4 AIRIM ROCK2 CEP19 RGS12 GGA3 WDCP TMPPE NLRC5 ZNF451 PCBP1 GAR1 DOK1 HSPA6 MAP2K4 ZNF791 RFTN1 SLC41A1 BUD23 SEC23IP PLA2G6 PSMA1 SVIL PDPK1 LANCL1 CASP8AP2 LGALS9 INTS1 MTF1 CAPRIN2 CTPS2 SBF2 TNFRSF25 SLC25A36 PAK2 LRRC8C PTPRO SLC22A17 IRF1 RPL27A SERPINE1 KDM6B SRP19 RPL5 FPR1 MUL1 MYPOP PAK1 LPAR2 TMX1 ZMYND11 SLC19A1 LPGAT1 CEP126 PDZD8 OPTN CCDC102A ZNF467 GLI1 CCDC39 RPL6 GALNT12 MATR3 PRKCD XAB2 HSP90B1 ARHGEF9 PRPF31 IST1 SLC38A1 CCM2 TMEM18 MAP4K1 ATOSB CRK MPZL2 DEXI MFSD8 KLRC4-KLRK1 POLG2 MYL6 RPS23 ZNF430 CD52 PSMA4 ZNF337 THBD ELAC1 CUEDC2 MIER1 SLC38A12 PSMA6 SLC35E2B SNRPA1 FKBP2 RFNG MPG IL6R POFUT4 ZER1 SYNJ2 ITPRID2 RALGDS HSP90AA1 OFD1 TMEM59 DLG3 TAF9 TBC1D8B CMTM1 FLII TSEN34 DNPEP TMED3 TESC GDAP2 KLHDC10 TALDO1 MMGT1 TRAF3 CCT6A GZMA TBL1X RBBP7 PHTF2 HTRA2 CMAS SERF2 MDH1 TLE3 RPL13 RPL11 EIF4A2 MS4A6A PLXNB2 SRPK1 VAT1 EEF2KMT STT3B NDUFB10 SLC71A1 SNRPE SLC25A1 IFT20 LGR6 RAC1 RAB27A VPS4B THAP3 PSTPIP1 FOSL2 SAR1A PWP2 RPS21 CDK19 SFXN5 RPL30 RAN RASGRP1 RNH1 MC1R OXR1 DPM2 IGFBP4 ANKRD40 GOLPH3 USP47 HOXB2 LOXHD1 USP3 SLC9A9 SMAD4 VAMP3 PHC2 KCTD12 WAS AKIRIN2 SH2B1 PPP1R12C PLAC8 PDHB DNAJC15 PRRT3 FBRS CNTLN HM13 KCNJ15 FOXJ2 LRIF1 MAGOH ZNF407 KIF21A FNDC3B NSMCE2 IKBKG COPS2 PHKA2 CDC50A HLA-DOA VAV1 LILRA2 SETD1B ZNF594 RPE TRADD CROT PABIR3 TRAT1 RPS28 CCNG1 HNRNPH3 TBC1D2 IP6K1 TMEM45B C15orf40 EIF4E3 TNIP1 PA2G4 SCARB2 SLFN13 CXCR1 PER1 TIRAP NRIP2 PLPPR2 TKTL1 PARP9 SIGLEC9 SOS1 MAU2 PARL TRIM28 PEBP1 OAS2 NAA25 UTP20 STXBP5 TMBIM1 SNX15 CDK20 BMPR1A SLC39A9 PPP1CA KIAA0513 FAHD1 BIN1 SCN3A ISCA1 MYADM TTC14 TBC1D25 OPLAH CAND1 GABPB1 RIOX1 RFLNB ZNF506 SSB SNX11 QTMAN ZAP70 TRMT112 YEATS4 PPM1D MOSPD3 LENG1 GLOD4 YPEL5 NSMCE4A PDE4D IFT46 RANBP1 ZNF428 UBE2L6 SDCBP RAD50 ZNF160 PDE12 STRN4 SMC5 TRAPPC2L TMSB10 DMAC2L MOB3A SH2D2A YPEL1 MAPKAP1 CFAP58 MRPL10 NT5C3A OXCT1 TECPR1 LCK SEMA4C NGDN EXT2 RGPD6 VPS37C PSMC5 UPF1 YIF1B LILRB2 PFKM KAT2A THAP6 SERINC1 ICA1L ARAP1 ADGRD1 MTMR3 MED22 SIDT1 FAM120AOS RAD51B SENP7 LONP2 DUS1L GOLGA7B MKNK2 FAM53C PDLIM1 HSF1 FAM91A1 RNF103 PMS1 DCAKD PHLDB2 SP4 OR52K2 HNRNPK UBL4A RAB5A ECE1 ZBTB48 ATP6V0E1 RAMAC GATC KHDC4 COPB2 CHIC1 HNRNPH1 ZNF37A PGAM5 UBA1 TGFBR3 UFM1 C18orf54 PSMG2 RARG PPP1R3F KPNA1 STMN1 EXOSC9 RTCB LYN GIMAP5 ARAP3 SH3GL1 MAML1 H1-2 CAB39 SMARCAD1 CSF2RB KLRF1 TMCC3 FARS2 RAB31 KIAA0040 WDR26 AQP9 GTF3C6 PDRG1 HGH1 NIPBL USP16 TMEM102 EEIG1 SLC20A1 PRC1 CHST11 CYTH4 RBM5 EFTUD2 STAT1 RETREG3 GGTA1 SLK MRPL49 RPS12 DAPK2 ORMDL2 ORC3 PSME4 DENND3 HNRNPA1L2 GRK5 DGCR2 KPNA2 SLC39A14 DHX30 PAAF1 TMEM263 NEU1 PPTC7 YWHAE PLD1 PRKCH NOP2 TNPO1 FAM43A PARG FBXO33 ARPC4 LRP1 SLC16A3 OGA COA7 FOXO3 PHKG2 PIK3CD RPL9 ZNF292 PLSCR1 TMBIM6 EIF4G3 ZCCHC17 RIPOR2 MANBA TAF10 PCSK6 GRN PXN ZGRF1 CA5B DPH2 ATG14 PSMD3 XRCC1 SEC62 MTA2 MARF1 ZFP36 YTHDC1 WDR59 SHISA5 PPP3CC CRTAP MAEA NFE2 GCH1 TUBB1 TRAF3IP3 RPL17 DDB2 UHMK1 TPP1 TRIB2 TNFRSF17 MTCH2 OLIG2 TMEM63A RNF130 UBE2E2 MBD2 SUMO3 MBOAT7 RRAGD ZNF24 CARD8 H3C4 ICE1 BPNT2 CLINT1 ARRDC3 PACSIN2 CDC25B EIF2B2 RBM38 RIC8A TRPV1 HLA-DRA PAPOLG RPL3 ITPK1 TCF7 ADGRG3 MEAF6 POLDIP3 DYNLT1 DCTN4 TNFRSF10A ATP6V1E1 LSM2 ATP6V1C1 LARP1 UBE2B PLBD1 PPP2R5B PFKFB4 ZNF287 PHF21A GABPA SF3A2 VAMP8 GFI1 PIK3R5 PPT1 ZNF746 BBS9 ZNF358 UNC119 TRAF5 SMPDL3A EXOSC10 MSRB3 KMT2A SIRT7 ATXN7L3B RAB1A MTX3 PRKAR2B OSGIN2 LMAN1 HNRNPDL SLC43A2 OAZ2 RGS6 MS4A3 NDUFAF4 APAF1 SRP54 MTMR10 NUCLEOLIN GNS CCNC SLC40A1 MNT RNF7 VCAN RELA EEF1B2 RNF125 ZNF322 YDJC TYK2 RBM10 KCND1 RPS7 RETREG2 BTRC FDXR MYEF2 WDR54 RBCK1 ZNF511 PPP2R5D RLF VPS4A RSL1D1 IARS2 GORAB PTCRA RABL2B SREK1IP1 GOLGA4 SPAST TOR1AIP2 TSPYL5 NPEPPS ZBTB1 BCAT2 RPL23A NSDHL MTERF3 FGD4 HCK SF3B4 NOC2L FAM3C H3-3B LSP1 HERPUD2 FAM32A DDX24 CHEK1 S1PR4 FBXO11 PTPN4 FCGR2A GLUD1 OSTC INTS3 TBC1D1 KCNE3 RNF149 RTTN CYCS INO80 PTAFR IL5RA DBT OSTF1 STARD5 MAPK14 GLIPR2 SLCO3A1 KRIT1 LAMTOR3 XRCC6 STMN3 INKA2 CASC3 RPS6KA5 ATP6V0B UBR5 GNL1 DSE UGGT2 IL18R1 PUM3 SRSF10 TSPYL2 ZFTA NDUFC2 MAP3K4 ARHGAP45 LRPPRC FHIT TUT7 FYTTD1 PSMF1 TMEM120A TRPS1 SNX5 EIF3H GSDMB NEK1 KDM3B CLOCK IQSEC2 TAMM41 ZNF682 NAA20 CXCR2 FBXO38 CREG1 MTLN RBBP4 GNB4 VPS45 EGLN1 MALT1 CREBBP NDUFB6 FOXN2 MAPKAPK2 MECP2 SORL1 LIG1 PDS5A ZNF124 DGLUCY PILRA NUP98 WDR27 STK40 CHMP1B CAPZA2 RAD21 METAP2 TMEM41B SKAP1 SLC9A7 PDZD4 R3HDM4 TSFM SNX14 HPS4 KRR1 TMEM229B IPCEF1 SLC35F5 MDC1 ODF2L BTNL8 HSPA9 RC3H1 ZNF148 POMGNT1 ULK2 SLAIN1 RPL24 SPARC GPR160 MAP2K5 P4HB RGP1 SCAMP3 PAQR7 TMEM126B SBF1 RAB5IF TSR1 PWWP2B PER2 RNF111 RPS5 MAP3K3 RALA LPCAT2 NOP58 PRPF38B RAB24 SGK3 CTNNA1 STAT3 ZNF683 ZNF512 TRIT1 USP15 MANSC1 CNOT3 REEP4 CCDC91 GAPDH COPS7B USP54 POLR2D CLNS1A MVP CLTC DOCK4 ELF4 ILF3 PHF20L1 MNDA TERF1 LRP10 GPR27 SPTAN1 NMNAT1 NAE1 PSTPIP2 MEGF9 NOC3L TCN1 STRBP RAB4A SARAF RHOT2 NKIRAS2 FIG4 HINT3 RPS6 TOMM20 THOC2 HADHA WAC PARVB CLEC4A RPS27L CXCR4 CSTB PLEKHF1 BCCIP POLK IDH3B RPF2 HACD4 ZNF76 PEX3
